Paper: PMC4746746
Source: Rummagene, which extracts columns of genes from supplementary tables. Genes are given as human symbols even where the study used another organism, and not in the table's order.

Column: jnd-2-s2-jnd150098.nxml--Gene
Caption: CONGENITAL MYASTHENIC SYNDROMES WITH PREDOMINANT LIMB GIRDLE WEAKNESS (**TABLE 2**)  LG–CMS distinctive features, (?) no data or insufficient dataDOK7COLQDPAGT1GFPT1ALG2ALG14GMPPB
Genes (22): AGRN, ALG14, ALG2, CHAT, CHRNA1, CHRNB1, CHRND, CHRNE, COLQ, DOK7, DPAGT1, GFPT1, GMPPB, LAMB2, LRP4, MUSK, PLEC, PREPL, RAPSN, SCN4A, SLC25A1, SYT2

Column: jnd-2-s2-jnd150098.nxml--Gene_AR
Caption: CONGENITAL MYASTHENIC SYNDROMES WITH PREDOMINANT LIMB GIRDLE WEAKNESS (**TABLE 2**)  LG–CMS distinctive features, (?) no data or insufficient dataDOK7COLQDPAGT1GFPT1ALG2ALG14GMPPB
Genes (7): ALG14, ALG2, COLQ, DOK7, DPAGT1, GFPT1, GMPPB
